Gene lists read by software from the paper's tables and supplementary files (Rummagene). Names were converted to human gene symbols, whatever the organism studied; row order is not kept.

Genes (9): UBE2D1, PRKDC, UBE2N, HR, RNF40, HLA-A, USP5, TMEM129, UBE2T
Column: pore-27-1609941.nxml--Id
Caption: * UBE2D1 + (−0.07059857) * UBE2N + (0.01191996) * UBE2T + (0.02752775) * USP5 (**Table 2**)  Univariate and multivariate Cox regression analysis in training cohort to developing ubiquitination-based prognostic index for bladder cancerHRHLA-APRKDCRNF40TMEM129UBE2D1UBE2NUBE2TUSP5

Paper: PMC8585742
